Source: Rummagene, which extracts columns of genes from supplementary tables. Genes are given as human symbols even where the study used another organism, and not in the table's order.

Genes (499): ARID5A MRTO4 UTP15 NOC3L TIMM10 HSD17B10 TLR1 LETM2 ZNF770 FANCL PRIM1 MRPL28 TMEM97 CELF2 NAP1L1 BMP2K TRAFD1 KARS1 ISYNA1 PRKD2 FAM43A NMNAT3 ADSL ITPR2 TNFSF12 BUB1B-PAK6 ZFPM1 RRM2 PLEKHG2 ZNF786 SDAD1 WDR18 HELLS ZMYND15 GAR1 RCOR2 LSM4 DDR2 TCP1 ZCCHC10 GAS6 THYN1 RPA1 RPS2 FRYL ISY1-RAB43 H6PD WDR55 EXOSC2 POLR2J2 RPL22L1 NCAPG2 EEF1E1 CALHM2 ADH5 DAPK2 TTF2 NME4 MRPS7 CKS2 SMPDL3B NT5DC2 MCM8 EXOSC1 DUS1L PUS10 FSTL1 HSPE1 CHCHD4 PPAN PSMG2 CD52 MAOA RPL8 RPL27A PARP4 CCDC137 UCHL3 ABCA7 RRP15 COL14A1 NUP85 DBP INPP5A TRUB1 GTSE1 GABRA4 ICAM1 BRI3BP STX7 RUVBL1 HLA-DMA POLR3K RPL13A CFLAR OLFM1 LTB CCND2 GPHRA TSEN54 LGALS3BP POLR2H LDHA MAP1LC3A MGRN1 PELP1 MRPL3 GALNT11 GCAT TRMT11 FARSA TMEM127 PA2G4 PPIF RPL37 NOC4L RNMT KCNN2 RABGGTB SUV39H2 GPATCH4 RASSF2 TSFM SLAMF9 DHPS PPIL1 HINT1 MRPS25 FCGRT BOP1 RPF2 APEX1 RCSD1 CCR2 MRPL13 BCAR1 GADD45GIP1 UNG CCT4 MRPS22 DIS3 CCT7 ITM2B MCM5 NAF1 EEF1D C1QBP TIFA ARSI HLA-DQB1 CPNE7 ESYT1 FKBP3 ARHGAP11B EIF2S1 TUBE1 CNN2 IFRD2 ZBTB4 ALG5 NPR2 LSM7 MRPL30 CDKL2 RPL23 GPN3 RAD51AP1 PSMG1 CENPP CCT2 ICOSLG AARSD1 FAS EIF2B1 DPH1 BAG2 KLF2 CACYBP APH1B ARMC6 NBEAL1 SLC44A2 PRPF31 NUFIP1 GUK1 WDR77 PAOX PALMD PHB2 SELPLG LGI2 ELAC2 TRIP13 NOD1 CCNE1 ARHGEF3 CTH EXOSC5 PLA1A STOM XRCC6 NMRAL1 DPY30 NCAPG SIX2 LYAR NUP133 DDX39A TST NPHP4 NOL11 LAMB3 UCK2 POLR1F SLC9A1 G3BP1 CYP1B1 EBNA1BP2 UBE2C SNRNP40 DNMT3B JAK2 IGSF10 CORO1A SYNM NFKB2 ZWILCH ERH RPS6KL1 RGL1 EIF3D PCGF6 MYBL2 CLNS1A GLRX3 MYL9 SLC7A7 RPP38 MSRB3 MTHFD1 YARS2 GNL3 HOXB2 SRD5A1 DPH2 HNRNPA1 AHCY ACY1 RCC1 PITPNM1 UBE2S QTRT1 POLE2 BCAP29 GSTCD STOML1 FSAF1 PLK1 FOXO1 RUVBL2 DEPDC1B MRPL50 TMEM50B NAA10 ADD1 CLPP CRLF2 DKC1 TOP1MT HEATR3 XYLB BUB1B FBL MND1 POLR1B GTF3A SNRNP25 EEF1AKMT4-ECE2 PHF5A SLC7A1 MRPL12 NUCLEOLIN ZNF566 CYGB DOHH MXD1 FASTKD5 ISY1 POP1 PUS7L ECE2 PAQR4 MFAP2 NPM3 CHPF2 MAML2 SPAG4 TIMM8A RFC4 LATS2 IPO5 WDR3 WDR75 SHMT2 AMHR2 MFGE8 ANKRD13B MT1X PWP2 TELO2 NOP58 PPAT CDC20 DPH5 MRPS23 IL6ST MRPS30 MRPL40 TIMM9 FIRRM MRPL34 NMI NSUN5 HAUS1 NME2 CAD DLGAP4 MRPL9 POLR2J VWF NFKB1 SMYD5 TAPBP RPL3 MRPL32 NMD3 CD74 TRAPPC5 HTRA2 CCT5 DAP3 SEPHS2 IL4R GRWD1 GPHRB LAP3 SLCO3A1 FAM185A NIP7 RAB19 THOP1 SMPD1 PDSS1 BOD1 POLR2J3 MRPS26 BANF1 PSMB9 KIF20A PARP11 SSPN DCTPP1 SLC12A8 BLM DOK2 TDRD7 SLC19A1 GART EIF1AY HLA-DQB2 UBE2T DLL1 TRMT61A IMPA2 RPL29 SH3TC1 PWP1 CDT1 PRMT7 NUDT21 NRBP1 METTL16 NUTF2 BUB1 PDCD2L SDF2L1 WDR74 MRPL36 COTL1 PCDHB5 PBXIP1 FGFRL1 SKP2 GSN PITRM1 PTGES3L-AARSD1 POLR2F BZW2 FABP5 CHEK1 PBK MRPS5 RECK KAT2A MRPL35 CYP26B1 TMSB4X RRP9 DDX51 B2M APLP2 WDR47 FPGS ESCO2 IMPDH2 SLC29A2 POLR2E PLD6 AK4 BIRC3 RFTN2 NME1 SPC25 DNA2 SCARA5 MIX23 NLE1 EXO1 PNO1 LAMA3 BOD1L2 PRKX TARS2 ALOXE3 AFAP1 NFKBIE NUDT19 RPL13 ATAD3A SNRPA1 SMYD2 EIF3M ABHD14A-ACY1 PARM1 MCM10 CCDC116 EIF1AD SFXN2 HUS1 MRPL11 ACAP2 RPS26 PHGDH PPAN-P2RY11 GINS1 RPS13 GEMIN5 NOB1 CASP12 DUSP12 MRPS10 PRIM2 STK10 TGFBR2 NIF3L1 EPAS1 SYDE1 PFAS MAK16 MIS18BP1 GTF2H4 GLRX5 RPS17 SSRP1 NUPR1 IFNGR1 PRELID2 CDCA8 CHLSN CDC123 CLU IL1R1 TRIL ADAT2 WDR13 MMRN2 SNX20 IRF1 EIF3G GLS2 RELB PLA2G12A GADD45B AURKB NUDCD2 DHRS13 ARHGAP11A L2HGDH EEF1B2
Column: 41467_2022_31238_MOESM4_ESM.xlsx-Table_4_MYC_BC_signature-HGNC_symbol
Caption: MYC signaling is correlated with specific immune cell types, which might impact response to anti-PD-L**1**  Supplementary Data 1

Genes (1106): BCAR1 CDC14C WDFY4 HOXC9 ISLR2 CAMTA2 TGFB3 DBP JAM3 DACT1 RRAS NPHP4 DDR2 SLC9A9 AQP9 RECK MAGEE1 RRBP1 ABCG2 MANEA H3C15 IQSEC2 PITPNM1 TMEM106A HOXD9 KIF1C TIPE2 RNF19B GTPBP2 RTP3 PRKD2 ACOX3 CMPK2 TIFAB FNDC3A ELN LTB BACE2 ISG20 CYTH4 C1orf162 PGM5 SLC43A2 EML6 PSMB9 IRS2 LAMA2 CREB3L1 HLA-DQB1 PLEKHG2 FXYD1 EPAS1 VWA5A ZBTB42 KIFC2 FZD10 HOXB6 IRF1 RNASE6 WDTC1 BTD ADAM23 PODN HMGCS2 COL6A5 NOS3 TSPAN32 TAP2 ZNF362 ARHGDIB RALGDS CAP2 C19orf38 KCNAB2 SCN1B TPBGL ESYT1 HOXC8 LY86 CYBB C3orf52 MEOX2 CLEC14A TM6SF1 CNR2 SLC25A29 ADD1 IQSEC1 IRGM CARD11 ARHGEF6 IFIT1B B3GALT1 GRIK5 ASPNAT FBRS CP ARSI FLI1 RASSF2 PLVAP PHF1 GLI2 PYROXD2 MXD4 KCTD21 HOXC10 NOVA1 RCAN2 RASGEF1A DOP1B PRELP ARRB2 CBFA2T3 NHERF2 HCLS1 ANO10 TMEM100 NFKB1 CACNA2D1 IKBKE RASAL3 KLHL6 FAM193A RAMP1 HOXC6 PCSK5 SEMA3G PALMD CXCR5 GADD45B FAM219A ADAM22 CLEC12A NUPR1 GPR88 ZSWIM8 PDE12 CCDC80 PLAAT1 TFPI TSPAN18 USP35 POU2F2 TRIL STEAP4 BIN2 RAPGEF3 LGALS3BP KIAA0319L TOR1AIP1 PCDHGA7 COL15A1 SHPK PPP1R18 FICD LRRN4CL ABCA5 PELI3 ARHGAP9 ULK2 IGFBP5 AFAP1 ZBTB47 IRAK2 PSD SLCO2B1 HSD17B11 SLC41A3 FEZ1 MRTFA SPPL2A THEMIS2 ABCA7 PYGM PLA2G15 AMPD3 ST6GALNAC5 NFATC2 ZNF385A SCG5 CPN2 NCOA1 PPARD ZNF34 SERINC3 MAL ATRN TRIM21 TNFSF13B RUBCNL TCN2 B3GALT4 HOXA7 PPP1R9B TASL GALNT9 RASSF5 STOML1 HYKK GALNT15 KCNMB1 MAP3K11 GUCD1 GAB2 PDE7B PMAIP1 DGLUCY FBN1 TEK SYK HLA-DMA ATP6AP1 SYCP3 THY1 ABCD1 NFASC IGSF10 LTA KCNJ10 FAM20C KLC2 BRPF3 NOS1AP HTRA3 STING1 SERPINB9 CD59 LPAR4 SP110 LRRC18 KCTD12 SLC25A45 AP5S1 BMP2K SYT11 CACNB4 PTAFR LAMA3 KHNYN PARP9 ITGA1 ALX4 BST1 MAN1C1 CREBBP COL4A4 B2M PINK1 VSIR EGFL6 TLR2 CRLF2 FGFRL1 BRINP1 DENND3 ITPR2 IL18R1 SYNPO2 SH2D1A TIFA TWIST2 SMPD1 PARM1 SLC25A48 SLIT3 SAMD9L SPTLC3 FGR CALHM2 ASAH2 TFEB PARP3 F13A1 RTN4RL1 ARID3B SLC12A6 PRKAR1B SLC4A1 IRF2 TNFRSF13B GATA2 CELF2 MGAT4A NUMB ADD3 COX6B2 AGMO ARID5A LMOD1 OPHN1 MYO6 RGS10 AKNA IRF4 SRC ZMYND15 MNDA ST6GALNAC3 LAMB2 CSF2RB DTX3L FUT7 GBP2 FCGRT LYL1 FLVCR2 PCDHB5 GRINA ZNRF1 LSP1 FES PHYH PHACTR2 SECTM1 HPSE SNX13 SLA MAP4 SAMSN1 HID1 NPY1R RALGPS1 TNFSF10 CFLAR TREML2 CD38 DNAJA4 DNAJB5 CAPN3 ADH1C TENM3 ADAR SUSD6 CMYA5 MIEF2 ARHGAP27 LIPE LAIR1 NATD1 CYP4B1 MYOT NNMT RGS3 TWSG1 ATP6V0A1 NID1 DPP6 CASP9 NAGA SYT15 SLC2A6 EPSTI1 ABCG4 VWF LRRC75B SLC2A10 TRIM34 ZDHHC18 STAT2 HCST SERPING1 NCKAP1L GBP3 BMF EN1 PAQR4 DOK2 PPM1J GPC2 ACVRL1 SIGLEC1 IFNAR2 MFAP2 CHRNB1 CIDEA KIF5C SLC52A3 CD22 SLC25A36 MAP4K2 KCTD7 SPNS3 SCN7A PNMA8B NACC2 DNAJC16 ABHD15 FOXJ2 GUCY1A1 MINDY2 NMI C1orf115 IL16 SLC24A3 MAPRE2 ALDH1L1 TMEM240 NTF3 TMPRSS4 PREX1 TNFSF12 GPRC5C TCF7L2 RGL1 KIF5A CHPF2 FAM217A LOXL1 NLRC4 FAM131B PTPRD CD52 PCDHB6 ADAM12 SLC2A13 RAB8B OLFM1 STK17B LGALS13 TMPRSS6 ELF4 DCLK1 SP140 NCOA2 TLR4 GAMT PDE1B NAPSA SLC7A7 BCR MOV10 UNC13D PTPRC DUSP23 PROCA1 CYP2C8 HCN2 SRCIN1 WFS1 MGRN1 C1S PNLDC1 ABAT RNF150 NBEAL1 SLC25A35 SLCO3A1 HIVEP1 PML SNTA1 ELFN1 RELB KAT2B ACOT2 PTGER4 ENTPD1 NAALAD2 SLC38A12 DCAF5 SLAMF9 CYP1B1 DPYD MYO1G LRCH4 IL21R GPR65 KYNU UST NOD1 ADAM33 CSGALNACT2 CASP12 HFE FERMT3 OS9 WNT2 VMAC SLC66A1 MS4A4E GPX3 FNDC5 CDON KIAA0408 IL1R1 OSBPL5 HRH2 COTL1 TP53INP2 TAP1 TECPR1 NEURL3 PARVG DAAM2 NPR2 RASGRP3 IRGQ ILDR2 TXNIP SHISA4 RIN3 AGO4 GPR146 CTSE PER3 TESK1 PRRC1 PLEKHM1 ZFP36 SCUBE3 TAPBP CMKLR1 SELENOP RHOG ADAMTSL1 ICAM1 CD86 FYB1 NEU3 OSGIN1 PLA1A CORO7 GALNT11 HOXB2 HOXD8 LRTM1 NFKBIE LBP CD37 ISLR LYN SCART1 ULK1 CLEC3B CCM2L PLCB2 GUCY1B1 RNF19A C3 CREBRF ZFPM1 SULF1 MROH1 DENND1C SEC31B TRIM5 TMEM127 TBC1D9 SH3TC1 TAPBPL TFR2 OLFML1 CACNB3 CD74 ARAP1 LYNX1 MTUS1 WNT4 STK10 PRR5L CDC42EP3 ACY3 ABCG1 MARK4 MYO1F ADGRG5 ZBTB16 FAM43A TRIM26 TMEM50B GASK1A GPR20 IRF5 WDR13 RUNX1T1 FBXW10 TCTA KLHDC7A ARHGAP26 GBP5 ZER1 HPGD TBX5 NDN MLIP FAP SYNM TMEM229B GSN IL4R MAML2 RAB19 KLF2 GALNT16 C3orf70 MLANA MSC TMEM71 RB1 IFFO1 PTPRM AOC3 SERPINA3 SETBP1 SHISA5 MRGPRX2 HDAC7 TLN1 ME3 FAM20A UNC93B1 HOXB3 ITGA4 CYSLTR1 ITM2B SNED1 CYP2D6 PLD4 MYLIP PCDHB3 SHANK1 GNA15 ADGRF5 JAK1 ARHGAP15 LIMD2 IGLON5 WDR47 NCKAP5 FMO5 SVEP1 S1PR3 ABI3 SYAP1 FAH DKK2 ACTA2 IZUMO4 WDR86 BCL6 ORAI1 CTSC NTNG2 CHP1 GPR157 CCSER2 UTRN PCED1B PDE2A SLAMF8 SLC9A1 MXD1 APOD SYNJ1 PCDH17 EBF3 JAK2 TSPAN17 AGFG2 CIITA SYN2 IRAG2 RSPO1 TRIM56 MFGE8 DPEP1 IRS1 TOR3A TRAFD1 HAVCR1 INPP5A CDKL2 SLC27A4 SORCS2 UBA7 EBI3 P2RY14 TRIM62 CHPF CYP27A1 ESR1 PTPN6 CCDC42 BFSP2 HAPLN3 BTNL9 CCR2 WDR72 RIGI ECM2 TMEM140 PCP4L1 GALT APH1B PHF11 CTSB PRKD1 CD1D STX7 PARP11 RCSD1 TPPP SRPX2 IDUA GABBR2 ITPKB PTPRB TLR3 ATP10D IL2RA CSRNP1 NRBP1 STUM ENG RXRA PARP14 YPEL5 NCF1 CORO1A KLHL33 BBOX1 ARHGEF40 CISH PTH1R CD53 CREBL2 IGFBP4 FRMD4B SGSH SUSD3 KLF13 IFITM10 PPP1R3D NYAP2 TMEM220 TCEAL3 HHIPL2 HOXA9 LRRC3 STKLD1 TMEM35A GAS6 MCOLN2 LRRN3 MFAP3L F8A2 ARHGEF11 IRF8 TTYH3 AP3B2 MFHAS1 PAG1 IDS CLIC6 GINM1 IRAK3 MFAP5 DCSTAMP IL10RA NHLRC3 GRK4 ATP1B2 CNRIP1 DLGAP4 ZHX3 GGT5 FER1L5 CNNM2 CALHM5 GRB10 KLHL38 PBXIP1 IL18RAP DNM2 MYORG TENT5A CLMP FAM13A CIB2 GLCCI1 LURAP1L ROBO2 PCDHB4 BANK1 CPEB2 CD48 CYP26B1 HCK DOK3 PGLYRP2 P2RY13 PCNX1 DAPK2 APLP2 C2 LASP1 LACTB CLIP3 DLL1 RTL8C RILP CLU PITPNM3 DCST1 GPSM3 TGM1 ZFAND3 IL6ST NPTX2 OTUD1 MAP1LC3A MYLK LIPA CASP1 RAB43 PRRX1 SSPN FAM217B CPEB1 MAP7D1 MOGAT1 DOCK10 DPT MLPH TREML4 C1QTNF7 TNFRSF10B STAP2 IRAG1 SHOX2 KIF19 BTG1 PLEKHF1 ZBTB38 SLC15A3 PLEKHG6 FUT1 AKAP12 PHF2 RNASEL NCF2 N4BP2L1 FOXO1 ZC3H12A CRAT MEGF11 NRP1 PTGER1 GBP6 HLX YPEL3 TMIE CYS1 EVI5L FIGNL2 NOD2 LATS2 C17orf58 TMC5 PRR16 RNF152 PHF24 JPH2 CYGB NOSTRIN TCEAL5 CD209 TMEM8B FRYL PKDCC FGL2 DOCK2 CPEB4 DAB1 LILRA5 ACP5 TRO FNBP1 DAB2IP ARHGEF10 PJA2 FNDC1 ATOSA APBA1 PTPN7 TLR6 SPEG MSRB3 PTPRJ LY6E STOM PPFIA4 MRGPRE COQ10B AGTR1 PRKX TSHZ3 ARHGAP6 LAMB3 FYCO1 ADGRD1 LRRC26 DIRAS2 RAB11B FAM222A CNN2 TIPE3 MTM1 TSPAN33 ZC3H12D FILIP1L H6PD MYH11 GAB3 WAS ZNF319 MVP ATOSB HERC3 PTGER3 ATXN1 CLSTN2 BICDL1 ROM1 PRR14 CES2 DYRK1B PCMTD1 RHOH TDRD7 SLC60A2 ACTN2 PLEK FCER2 SCARA5 MELTF CMTR1 ZNF467 PLIN2 PKD2L2 CD3E DRC10 VAV1 F5 OPLAH TGFBR2 FAS CD72 CBLB C9 MID2 SQOR ZC3HAV1 HLA-DMB AFF3 CYP2D7 TFE3 MAPRE3 NFKB2 PCDH7 CTSO TLR9 IFI27L2 MMRN2 ANKRD13D WIF1 SUSD2 LEF1 UBD ADAMTS1 CFB MYL9 F9 LRP10 FGF1 FURIN SELPLG ITGAL PIK3CG SETD1B PCDHGA5 SLC8B1 SLC27A1 ARHGAP30 ABI3BP ARID3A SPATA2L GPR137 DENND4B MEGF9 LAPTM5 NPAS2 DCAF12L2 HDGFL3 PYHIN1 CST3 ZFHX4 USP49 SRPX PAMR1 ARHGEF3 LETM2 LUM LPXN C4A PRICKLE3 TMSB4X SLC44A2 BICRA DGKA ITGB2 SCIMP GBGT1 TNFAIP3 H2BC5 CCDC8 GJA4 PI16 TNK2 UBE2H ORM1 SLFN13 HELZ2 OPTN CPED1 DNM3 VGLL3 ESYT3 CD83 ANO3 RAPGEF2 SASH3 EVI2B ADCY5 CD180 LPAR5 C1RL GRIA3 MS4A6A ZNFX1 KRT222 LRCH1 RNF144B TLR1 JAK3 IFNGR1 RFLNB COL5A3 TMEM132C ST3GAL1 MUC20 CD27 COL14A1 TTC28 FBXL7 RFTN2 ADCY4 NAPEPLD PDGFD ARHGAP25 CYP4F8 ATP1A3 FGD2 DVL3 AKAP13 ADAMTSL5 INPP4A BIRC3 SH2D3C SCD S100G SYDE1 LRRC36 PARP4 OTULINL JAM2 RET FAM3A STAT1 TMTC1 FSTL1 NSG1 SCNN1B RTL3 RAI2 FMO1 FMOD DLC1 C1orf116 RUNX3 LMO2 MUSTN1 DES ZBTB4 PIK3R1 KDR KLRB1 CAMK4 MYOM1 LST1 SORT1 ACAP2 IGF1 SNX20 ALS2CL MICAL3
Column: 41467_2022_31238_MOESM6_ESM.xlsx-Supp_Fig_8-Unnamed_1

Paper: PMC9237085
